Source: Rummagene, which extracts columns of genes from supplementary tables. Genes are given as human symbols even where the study used another organism, and not in the table's order.

Genes (2227): A4GALT, ABCA3, ABCA4, ABCF2, ABHD1, ABHD15, ABHD16B, ABHD17C, ABHD3, ABHD4, ABR, ABTB2, ACACB, ACAP3, ACBD7, ACKR3, ACOT7, ACSS3, ACTA1, ACTL8, ACTL9, ACTN3, ACVRL1, ACYP2, ADAM11, ADAMTS17, ADAMTS18, ADAMTS8, ADAMTS9, ADAMTSL3, ADAMTSL5, ADAP1, ADARB2, ADCK2, ADCK5, ADCY3, ADCY4, ADCY6, ADCY8, ADCY9, ADGRA2, ADGRB1, ADGRB2, ADGRD1, ADGRL3, ADGRL4, ADH1C, ADIG, ADM2, ADM5, ADORA2B, ADSS1, AEBP1, AFG1L, AFG3L2, AGAP2, AGAP3, AGRN, AHDC1, AHNAK, AHRR, AIG1, AIRE, AKAP12, AKAP8L, AKNA, AKR1B1, ALDH1A1, ALDH3B1, ALDH3B2, ALDH9A1, ALG10, ALKAL2, ALKBH3, ALMS1, ALOX12, ALOX5, ALPG, ALPK3, ALX3, ALX4, AMBRA1, AMZ1, ANKRD11, ANKRD13B, ANKRD29, ANKRD33B, ANKRD34A, ANKRD34B, ANKRD44, ANKRD52, ANKRD6, ANO9, ANOS1, ANP32A, ANP32B, ANTKMT, ANXA2R, ANXA4, AP1G2, AP2A2, APCDD1L, APOB, APOBEC1, APOBEC3B, APOE, AQP2, AQP5, ARF5, ARFGEF3, ARG2, ARHGAP21, ARHGAP22, ARHGAP27, ARHGAP31, ARHGDIA, ARHGDIG, ARHGEF10, ARHGEF15, ARHGEF16, ARHGEF17, ARHGEF19, ARID3A, ARK2C, ARL15, ARL2, ARL3, ARL5C, ARMC9, ARMCX1, ARNT2, ARPC1A, ARPC1B, ARRDC1, ART4, ASB18, ASB2, ASCL2, ASF1B, ASGR1, ASIP, ASPSCR1, ASTL, ATAD3C, ATF3, ATG16L2, ATG2A, ATP11B, ATP1A2, ATP1A3, ATP5MG, ATP6V0E1, ATP6V1B2, ATP8A2, ATP9B, AVPR1B, AXIN2, B3GALT4, B3GLCT, B3GNT2, B3GNT3, B4GALNT1, B4GALNT4, B4GALT6, BAHCC1, BAIAP2L2, BAIAP3, BAP1, BARD1, BARX1, BBS1, BBS5, BCAT1, BCL6, BCL7C, BCL9L, BCO1, BDP1, BEAN1, BEND7, BEST2, BEST4, BFAR, BHLHE22, BHLHE41, BICC1, BICDL2, BIK, BIN3, BIRC2, BMAL2, BMI1, BMP2, BMP8A, BMPER, BMPR1A, BMPR1B, BNIP3, BNIP5, BOC, BRAT1, BRD1, BRD3, BRF1, BRINP2, BRPF3, BRSK2, BSX, BTBD17, BTBD18, BTBD19, BTBD2, BTBD8, BTNL9, C10orf95, C14orf180, C16orf90, C17orf75, C1QL4, C1QTNF4, C1QTNF8, C1orf115, C1orf159, C1orf54, C2CD4B, C2orf80, C2orf81, C3orf70, C4BPA, C6orf141, C6orf58, C7, C8orf58, C8orf76, CA6, CACNA1B, CACNA2D3, CACNA2D4, CACNB1, CACNG4, CALCB, CALHM1, CALY, CAMKMT, CAMTA1, CAPN15, CAPN8, CAPZB, CARD11, CARD18, CARMIL1, CARMIL2, CARMIL3, CARTPT, CASKIN1, CASR, CATSPERZ, CAVIN1, CAVIN2, CAVIN3, CBL, CBLN2, CBR4, CBX6, CBX7, CC2D1B, CC2D2B, CCDC102A, CCDC12, CCDC13, CCDC136, CCDC149, CCDC150, CCDC160, CCDC183, CCDC27, CCDC28B, CCDC33, CCDC40, CCDC85B, CCDC85C, CCDC86, CCDC88B, CCDC88C, CCDC97, CCK, CCKAR, CCL24, CCL26, CCN2, CCND1, CCND2, CCNI2, CCR7, CCSER1, CD19, CD300A, CD36, CD48, CD5, CD7, CD70, CD72, CD81, CD8A, CD9, CDC42BPB, CDC42BPG, CDC42EP1, CDCA2, CDCA8, CDH11, CDH23, CDH5, CDH8, CDIP1, CDT1, CDX4, CEL, CELSR1, CELSR2, CELSR3, CEMIP, CEP112, CEP15, CEP41, CERS4, CFAP157, CFAP221, CFAP46, CFAP70, CFAP73, CFAP74, CFDP1, CGB2, CHCHD1, CHCHD2, CHCHD6, CHCT1, CHD3, CHD5, CHDH, CHIC1, CHN2, CHP2, CHRM4, CHRNA4, CHRNA5, CHRNB2, CHST1, CHST3, CHSY3, CIB4, CILP, CIMAP1C, CIMIP6, CIROZ, CKB, CLASRP, CLBA1, CLCN6, CLDN15, CLDN3, CLDN9, CLEC3B, CLIC4, CLIP3, CLN5, CLN8, CLRN3, CLVS2, CMIP, CMTM2, CMYA5, CNBD2, CNGB3, CNKSR3, CNN1, CNOT11, CNP, CNPPD1, CNTLN, CNTN6, CNTNAP1, CNTNAP2, CNTNAP5, COL14A1, COL18A1, COL1A1, COL20A1, COL22A1, COL23A1, COL24A1, COL26A1, COL4A2, COL6A1, COL6A6, COL9A2, COL9A3, COPRS, COQ8A, CORO1C, CORO2B, CORO6, COX10, COX14, COX4I2, COX7A1, CPAMD8, CPE, CPEB4, CPLANE1, CPLX1, CPN2, CPNE2, CPNE4, CPOX, CRABP1, CRABP2, CRB1, CRB2, CRBN, CREB5, CREG1, CRIM1, CRISPLD2, CROCC, CRYAA, CRYBA1, CRYBA4, CRYBG2, CRYGN, CRYL1, CSAD, CSGALNACT2, CSPG4, CST6, CT83, CTNND2, CTRB1, CTRL, CTSK, CTSZ, CUL9, CX3CL1, CXXC5, CYB5R1, CYB5R2, CYBA, CYGB, CYP1B1, CYP26B1, CYP27A1, CYP2W1, CYP4A22, CYP4F12, CYP4F22, CYP4X1, CYRIA, CYRIB, CYSTM1, DAB2IP, DACT2, DAPK3, DBH, DBX1, DCC, DCHS1, DCLK1, DCSTAMP, DDAH1, DDIT4L, DEAF1, DECR2, DEFB125, DEFB135, DENND2B, DENND3, DENND5A, DEPTOR, DGKK, DHRS7C, DHX37, DHX9, DIP2C, DISP3, DIXDC1, DLC1, DLGAP2, DLGAP3, DLX2, DMRT1, DMTN, DNAAF5, DNAH10, DNAH17, DNAI2, DNAI3, DNAJB6, DNAJC10, DNAJC22, DNAJC27, DNAJC5, DNAJC5G, DNAJC6, DNAJC8, DNASE1L2, DND1, DNER, DOCK3, DOK4, DOK5, DOK6, DPF3, DPH7, DPM2, DPY19L1, DPYSL4, DRC1, DRC12, DSCAML1, DTX1, DTX3, DUS1L, DUSP5, DYNC1I2, DYNC1LI1, DYNC2I1, DYNLL2, EBF1, EBF2, EBF3, EBF4, ECE1, ECI1, EDIL3, EEF2, EEFSEC, EEIG2, EEPD1, EFCAB11, EFCC1, EFEMP2, EFHD1, EFNB1, EFR3B, EGFL8, EGLN1, EGLN3, EGR4, EHBP1L1, EHD1, EIF4B, EIF5A2, ELAPOR1, ELFN1, ELFN2, ELL2, ELL3, ELMO1, ELOA, ELOVL2, ELOVL5, EMID1, EMP1, EMP2, ENDOD1, ENOX1, ENPP3, ENPP6, EP400, EPAS1, EPB41L5, EPC2, EPHA2, EPHA8, EPHX1, EPHX4, EPN3, EPOR, EPPK1, EPS15, EPS8L1, EPS8L2, EPX, ERAL1, ERC2, ERCC5, ERGIC1, ERICH1, ERICH6B, ERRFI1, ESRRB, ESRRG, ESX1, ESYT1, ESYT3, ETFBKMT, ETHE1, ETV3L, ETV6, EVA1B, EVI5L, EVPL, EXD3, EXOC2, EXOC3L2, EXOC3L4, EXT1, EYS, F10, F2, F5, FAAP20, FADS2, FAIM2, FAM110B, FAM124A, FAM131C, FAM178B, FAM187B, FAM193A, FAM194C, FAM234A, FAM43B, FAM53A, FAM53B, FAM78B, FAM91A1, FARP1, FARS2, FARSA, FAT1, FATE1, FBLIM1, FBN1, FBRSL1, FBXL16, FBXL17, FBXL7, FBXL8, FBXO10, FBXO2, FBXO27, FBXO40, FBXW9, FDX1, FER1L5, FEV, FEZ1, FFAR4, FGF11, FGF12, FGF17, FGF18, FGF19, FGF2, FGF20, FGF9, FGFBP1, FGR, FHAD1, FHIP2A, FICD, FKBP10, FLG, FLI1, FMN1, FN3KRP, FNDC1, FNDC11, FNDC5, FNDC7, FOSL1, FOSL2, FOXB1, FOXB2, FOXF1, FOXJ1, FOXJ3, FOXK1, FOXL2NB, FOXO1, FOXS1, FREY1, FRMD4A, FRMD8, FSCN1, FSTL1, FTH1, FTL, FTO, FUCA1, FURIN, FYCO1, FZD5, GABRD, GABRR3, GADL1, GALNT18, GALNT2, GALNT6, GALNT8, GALNT9, GALR2, GALR3, GAN, GAREM1, GAREM2, GAS2L3, GAS7, GATA4, GATAD2B, GCFC2, GCM1, GCNT3, GDF11, GDPD5, GFER, GFRA3, GFUS, GGA2, GGCT, GGT1, GGT7, GIMAP4, GIPC2, GIPR, GJA5, GJB2, GJB5, GJC2, GLB1L3, GLDN, GLI3, GLIS3, GLP1R, GLS2, GLYAT, GLYR1, GMDS, GMPS, GNA12, GNAI3, GNB1, GNG11, GNG7, GNMT, GNPNAT1, GOLGA6A, GOLIM4, GOLT1A, GOT2, GP1BA, GP5, GP9, GPAA1, GPC4, GPIHBP1, GPR139, GPR153, GPR20, GPR37, GPR39, GPR4, GPR6, GPR78, GPRC5A, GPRC5B, GPRIN1, GPX3, GRB14, GREB1, GREM2, GRID1, GRID2, GRIK3, GRIN2D, GRIN3B, GRIP2, GRK5, GRK7, GRM3, GRM4, GRTP1, GSS, GSTA2, GSTA4, GTF2H4, GTF3A, GUCY2D, GUSB, GXYLT2, GYG1, H1-0, H1-1, H1-8, H2AC14, H2AC25, H3-3B, H3C12, H3C6, HAMP, HAPLN2, HAPSTR1, HARS2, HAS3, HAUS3, HAUS6, HCFC1, HCN1, HDAC2, HDAC4, HDGFL1, HDHD2, HEATR1, HEATR9, HECTD4, HECW1, HECW2, HELT, HELZ2, HEPHL1, HERC2, HES2, HEXB, HEXD, HEYL, HHIPL1, HID1, HINT2, HIP1, HIPK4, HLA-A, HLA-DMA, HLA-DQA2, HLA-DQB2, HLA-G, HLCS, HLF, HLX, HMGA2, HMGN2, HMSD, HMX3, HOOK3, HOXA10, HOXA4, HOXA7, HOXB13, HOXB2, HOXB3, HOXB4, HOXB7, HOXB8, HOXC4, HOXC8, HOXC9, HOXD1, HOXD10, HOXD3, HPCAL4, HRCT1, HS3ST2, HS3ST3A1, HSD17B2, HSD17B8, HSF2BP, HSPA1L, HSPA9, HSPB1, HSPB6, HSPG2, HTR5A, HTR6, HTRA3, HUNK, HYCC2, IDH2, IER3, IFFO2, IFI44L, IFITM1, IFNL3, IFT140, IGF1R, IGF2R, IGFBP2, IGFBP4, IGFBP6, IGFL3, IGFN1, IGLON5, IGSF9B, IL12A, IL17D, IL17RA, IL17RD, IL18, IL22RA1, IL3, IMP4, ING5, INHBB, INPP5A, INPP5B, INSM2, INTS1, INTS5, IPPK, IQCK, IQSEC1, IQSEC2, IRF2BP1, IRF8, IRS1, IRX4, IRX6, ITCH, ITGA11, ITGA8, ITGA9, ITGAX, ITGB3, ITGB7, ITGBL1, ITLN1, ITPKA, ITPR2, IZUMO2, JAK1, JAK3, JAKMIP2, JAM3, JAML, JARID2, JCAD, KANK3, KANSL1, KATNAL2, KBTBD11, KBTBD12, KBTBD2, KBTBD8, KCNA10, KCNA4, KCNAB3, KCNG1, KCNH3, KCNH4, KCNIP1, KCNJ9, KCNK12, KCNK3, KCNK4, KCNK9, KCNN1, KCNN4, KCNS1, KCNS2, KCNT1, KCNV2, KCTD12, KCTD2, KCTD5, KDM1B, KDM5B, KEL, KHDRBS1, KHDRBS3, KIAA0513, KIAA1210, KIF19, KIF21A, KIF26B, KIF3C, KIF5A, KIF5C, KIF7, KLC3, KLF1, KLF12, KLF13, KLF15, KLF16, KLHDC4, KLHL21, KLHL26, KLHL29, KLHL3, KLHL31, KLHL33, KLHL35, KLHL36, KLK4, KMT2A, KMT2C, KNDC1, KPNB1, KRT33A, KRT7, KRT83, KRTAP4-1, KSR1, KSR2, LAMB1, LAMC3, LAMP1, LAMP5, LAPTM5, LARGE2, LAYN, LCN10, LCN6, LCP1, LCP2, LCT, LDLRAD2, LDLRAD3, LEFTY2, LETM1, LGALS3BP, LGALS7B, LGALSL, LGI1, LHFPL2, LHFPL4, LHFPL6, LHX5, LHX9, LIF, LIN28A, LIN9, LINGO1, LINGO3, LIX1, LIX1L, LMAN1L, LMBR1L, LMF1, LMF2, LMO4, LMOD3, LMTK1, LMTK3, LMX1A, LMX1B, LONP1, LOX, LOXL1, LOXL2, LOXL3, LOXL4, LPAR3, LPAR5, LPCAT1, LPIN1, LPIN3, LRATD2, LRIT1, LRP1, LRP11, LRP1B, LRP2, LRP3, LRP5, LRRC42, LRRC46, LRRC4B, LRRC4C, LRRC71, LRRC73, LRRC8B, LRRK1, LRRN1, LRRN4, LSM12, LSM2, LTBP1, LTBP4, LTBR, LTV1, LVRN, LY6D, LY6G5C, LYRM9, LYSMD4, LZTS1, LZTS2, MACF1, MACROD1, MACROH2A1, MAFA, MAML3, MAN1C1, MANBA, MAP1A, MAP3K6, MAP4K2, MAP6, MAP6D1, MAP9, MAPK11, MAPK13, MAPK15, MAPK8IP1, MARCKSL1, MAS1L, MAST1, MATN1, MAVS, MBL2, MBOAT1, MBOAT2, MBOAT4, MC1R, MCAM, MCC, MCF2L, MCMBP, MCUB, MDN1, ME1, MED13, MEDAG, MEGF6, MEIOC, MEIS1, MERTK, METTL24, METTL27, METTL2A, MEX3B, MFHAS1, MGAT5, MGMT, MGP, MICALL2, MIDN, MIER3, MINDY4, MINPP1, MISP, MITF, MIXL1, MKX, MLLT6, MMP11, MMP17, MMP28, MOGAT2, MORN1, MPHOSPH8, MPI, MPL, MPPE1, MRC2, MRM3, MROH6, MRPL23, MRPL28, MRPS24, MRTFA, MS4A4A, MSH3, MSH4, MSH6, MSMP, MSX2, MT2A, MTA1, MTCH1, MTCH2, MTCL2, MTFMT, MTG1, MTHFD1L, MTMR1, MTMR12, MTMR7, MTSS1, MTSS2, MUC2, MUC20, MUC5B, MUC6, MUCL3, MXD4, MXRA8, MYADML2, MYH7B, MYH9, MYL10, MYLK4, MYO15A, MYO16, MYO1C, MYO1E, MYO3A, MYO6, MYO7B, MYOM2, MYOM3, MYORG, MYPOP, MYT1L, NAALADL2, NAB1, NABP2, NADSYN1, NAGLU, NALF1, NANOS3, NAP1L4, NAT14, NAV1, NBAS, NBEA, NCAN, NCK1, NCKAP5L, NCLN, NDFIP1, NDUFA5, NDUFAF6, NDUFB7, NDUFS4, NDUFS5, NECAB2, NECTIN4, NEIL1, NEK10, NEK2, NEURL1, NEURL1B, NEURL3, NEUROD1, NEXMIF, NFE2, NFIX, NGFR, NHERF1, NHSL3, NIBAN1, NIBAN3, NID1, NID2, NINJ2, NIPAL2, NIPSNAP1, NKAIN1, NKAIN3, NKAPL, NKD2, NKX1-2, NKX2-3, NKX2-6, NKX6-2, NLK, NLRP8, NMNAT2, NNMT, NOC2L, NOD2, NOL12, NOL4L, NOS2, NOS3, NOTCH4, NOVA2, NPAS1, NPBWR2, NPHP4, NPPC, NPTXR, NPY, NR2E1, NR4A2, NR5A1, NRARP, NRBF2, NRBP2, NRIP2, NRK, NRL, NRM, NRN1, NRSN2, NSUN7, NTF3, NTM, NTMT2, NUAK1, NUCB1, NUDC, NUDT8, NUP85, NUP93, NXN, NXNL1, NXPH1, NXPH3, NXPH4, NYAP1, NYAP2, OAS3, OAZ2, OBSCN, OCLN, ODAD1, OGFR, OLFML2A, ONECUT1, OR11L1, OR2C1, OR2H2, OR4C6, OR4N5, OR51Q1, OR6B2, OR6N1, OR7G2, OR8K5, OR9Q1, OSBP, OSBPL6, OSR1, OTOP2, OTOP3, OTOS, OTP, OTUD6A, OTUD7A, OTX2, OVGP1, OVOL2, OXGR1, OXR1, OXT, P2RX3, P3H3, PABPC1L, PACSIN1, PAIP1, PANX1, PAQR5, PAQR8, PARD3, PAX1, PAX9, PBX1, PBX2, PCBP4, PCCB, PCDH12, PCDH17, PCDHB4, PCMT1, PCNX2, PCSK5, PCYOX1L, PCYT1A, PDE1C, PDE3A, PDE4C, PDE7B, PDK2, PDLIM1, PDZD2, PEBP4, PERM1, PEX14, PEX5L, PF4, PFKP, PFN3, PGAM1, PGAP3, PGAP4, PGBD4, PGGT1B, PGLYRP2, PGS1, PHACTR1, PHAF1, PHEX, PHGR1, PHKG1, PHRF1, PIANP, PIAS3, PIEZO1, PIEZO2, PIF1, PIGS, PIK3CD, PIK3R2, PIN1, PIP4K2B, PIP5K1C, PIP5KL1, PISD, PITX1, PKNOX2, PLA2G1B, PLA2G3, PLA2G4D, PLAAT4, PLCG2, PLCH2, PLCXD3, PLD2, PLD4, PLEKHA6, PLEKHA7, PLEKHG2, PLEKHG3, PLEKHH3, PLEKHM2, PLK5, PLLP, PLPP7, PLPPR1, PLVAP, PLXDC1, PLXNA1, PLXNA2, PLXNA4, PLXNB2, PLXND1, PNMT, POC5, POFUT3, POFUT4, POLE, POLN, POLR1A, POLR2A, POLR2C, POLR2D, POLR2J3, POM121, POR, POTEF, POU3F1, POU4F3, PPA1, PPFIA2, PPFIBP2, PPIC, PPL, PPM1L, PPP1R10, PPP1R12C, PPP1R13B, PPP1R14B, PPP1R26, PPP1R3G, PPP2R5E, PPP3R1, PPP6R1, PRDM11, PRDM13, PRDM6, PRDX6, PRICKLE2, PRIM1, PRIM2, PRKAG3, PRKAR2B, PRKCE, PRKCH, PRKCZ, PRKD1, PRLH, PRMT2IP, PRMT6, PRMT8, PRPH, PRR12, PRR14L, PRRC2A, PRRC2C, PRRX2, PRSS16, PRSS27, PRSS36, PRSS8, PRTFDC1, PRTG, PSD, PSD2, PSMB1, PSMC3, PSMD2, PSMD9, PSME3IP1, PSPN, PTCHD4, PTCRA, PTDSS1, PTDSS2, PTGDR2, PTGDS, PTGER1, PTGFRN, PTGIR, PTGR3, PTH1R, PTH2, PTMS, PTPN6, PTPRE, PTPRG, PTPRN, PTPRQ, PTPRZ1, PTTG1IP, PURA, PVALB, PWWP2A, PXDC1, PXDNL, PYROXD2, QRICH2, QTGAL, QTRT1, R3HDM4, RAB11FIP4, RAB11FIP5, RAB15, RAB20, RAB30, RAB3B, RAB40B, RAB40C, RAB42, RAB6B, RABAC1, RAC3, RAD51B, RADIL, RAI1, RALGDS, RALGPS1, RALGPS2, RAMP1, RAN, RARRES2, RASA3, RASD2, RASGEF1C, RASIP1, RASL12, RASSF2, RAVER1, RBBP7, RBFA, RBFOX3, RBM20, RBM42, RBP4, RBPMS2, RCAN3, RCC2, RCN1, REEP2, REEP4, REEP6, REM1, RENBP, RER1, RETREG1, RFLNA, RFX1, RGCC, RGL1, RGS16, RGS17, RGS20, RGS6, RHBDF1, RHBDL3, RILP, RIMS2, RIMS3, RIN1, RIN3, RIPPLY2, RIT1, RIT2, RNASE6, RNF112, RNF144A, RNF144B, RNF166, RNF183, RNF207, RNF220, RNFT1, ROBO3, RORA, RP1L1, RP2, RPH3AL, RPL30, RPL3L, RPL5, RPRML, RPS6KA1, RPS6KA2, RPS7, RPS9, RPUSD1, RPUSD2, RRAGD, RRM1, RRP7A, RSBN1L, RSPH6A, RSPO1, RUFY4, RUNX3, RXRA, RXRB, S100A10, S100A12, S100P, S1PR1, SAC3D1, SACK1D, SALL2, SALL4, SAMD11, SAMD12, SAMD14, SAMD4B, SART3, SAXO5, SBF1, SBF2, SBK1, SBNO2, SCAMP2, SCAP, SCARA5, SCFD2, SCGB1D4, SCGB3A2, SCGN, SCHIP1, SCML4, SCN2B, SCN8A, SCN9A, SCNN1B, SCRT2, SDC2, SDC3, SDCCAG8, SDHAF1, SDK1, SDK2, SEC14L3, SEC31B, SELENOK, SEMA3C, SEMA4C, SEMA6A, SEMG1, SERP2, SERPINB9, SERTAD2, SERTM1, SETD1B, SF3A2, SF3B5, SFN, SFRP2, SFT2D3, SFTA2, SFTPC, SGF29, SGMS2, SGPL1, SGPP2, SGSH, SGSM3, SH2B2, SH2D3A, SH2D7, SH3BP4, SH3BP5L, SH3KBP1, SH3PXD2A, SH3PXD2B, SH3RF1, SH3TC2, SHANK1, SHANK2, SHC3, SHCBP1L, SHF, SHISA6, SHPK, SHROOM1, SHROOM2, SIAH2, SIGLEC9, SIM1, SIX1, SKI, SKIDA1, SLC10A4, SLC11A1, SLC12A7, SLC12A8, SLC16A11, SLC18A2, SLC1A1, SLC20A2, SLC22A16, SLC24A2, SLC24A3, SLC25A18, SLC25A30, SLC25A35, SLC25A42, SLC26A3, SLC27A1, SLC27A3, SLC28A3, SLC2A12, SLC30A10, SLC34A3, SLC35D3, SLC35F1, SLC35F4, SLC37A1, SLC38A11, SLC38A2, SLC38A5, SLC38A6, SLC39A14, SLC43A1, SLC43A2, SLC44A4, SLC45A1, SLC45A3, SLC45A4, SLC4A1, SLC4A11, SLC4A9, SLC51A, SLC51B, SLC60A1, SLC6A19, SLC6A2, SLC6A3, SLC6A5, SLC7A10, SLC7A14, SLC7A5, SLC7A8, SLC9A1, SLC9A3, SLC9A9, SLC9B2, SLCO2A1, SLFN5, SLIT1, SLIT3, SLITRK3, SLITRK4, SLPI, SLX9, SMARCE1, SMC1B, SMCO2, SMCO4, SMIM20, SMIM24, SMO, SMPD3, SMURF2, SNAI2, SNAI3, SNAPC4, SNCG, SND1, SNED1, SNTB1, SNTG2, SNX10, SNX22, SNX25, SNX31, SNX9, SOBP, SOD1, SOHLH2, SORCS2, SORCS3, SORL1, SOX13, SOX15, SOX17, SOX18, SOX3, SOX7, SOX8, SP6, SP7, SPAG5, SPANXN5, SPATA18, SPATA2L, SPATA31E1, SPATS1, SPDEF, SPEG, SPEN, SPG7, SPICE1, SPINK7, SPIRE2, SPNS3, SPOCK1, SPSB1, SPTBN4, SPTY2D1, SQLE, SRCAP, SRCIN1, SRD5A2, SRGAP1, SRL, SRP14, SRP68, SRXN1, SSC5D, ST18, ST7, ST8SIA3, ST8SIA5, ST8SIA6, STAB1, STAC2, STARD10, STC2, STIMATE, STK10, STK17A, STK24, STK25, STK32C, STPG1, STT3B, STX1B, STX3, STX7, SUB1, SUCLA2, SUDS3, SULT4A1, SUPT20HL2, SUSD3, SUSD5, SYCN, SYDE2, SYNDIG1L, SYNGAP1, SYNPO2, SYT12, SYT5, SYT7, TAC3, TACC1, TAF13, TAF1B, TAF4, TAF7L, TAMALIN, TAMM41, TANC2, TAOK3, TAP1, TARS3, TAS1R2, TAS1R3, TASOR2, TASP1, TBC1D16, TBC1D2, TBC1D22A, TBC1D22B, TBC1D24, TBC1D25, TBC1D28, TBC1D3B, TBCC, TBCD, TBK1, TBX15, TBX2, TBX4, TBX6, TCAP, TCEA2, TCEA3, TCEAL5, TCEANC2, TCF15, TCF25, TCP11L2, TDRD1, TDRD9, TDRP, TEAD1, TEAD3, TEC, TECPR2, TEDC1, TEKTL1, TELO2, TENM2, TENT4A, TENT5B, TENT5C, TENT5D, TEX2, TFAP2C, TFAP2D, TFAP2E, TFAP4, TG, TGFBI, TGFBR3, TGM4, TGM6, THAP2, THBS4, THSD4, THY1, TIAM1, TINAGL1, TK1, TLE2, TLL2, TLN1, TLN2, TLR9, TM4SF4, TM7SF2, TMC1, TMCO4, TMCO5A, TMCO6, TMEM102, TMEM109, TMEM120B, TMEM123, TMEM132B, TMEM132C, TMEM132E, TMEM140, TMEM145, TMEM14A, TMEM154, TMEM167B, TMEM175, TMEM184A, TMEM185B, TMEM190, TMEM215, TMEM220, TMEM222, TMEM263, TMEM278, TMEM35A, TMEM52, TMEM63B, TMEM89, TMIE, TMPRSS6, TMTC1, TNFRSF13C, TNFSF18, TNNI3, TNRC18, TNS1, TNS3, TNS4, TNXB, TOMM20, TOPORS, TOX, TP53AIP1, TPBG, TPCN2, TPH2, TPP1, TPPP, TPRG1L, TPSD1, TRADD, TRAP1, TRAPPC12, TRAPPC3, TRERF1, TRHR, TRIB1, TRIL, TRIM11, TRIM15, TRIM2, TRIM26, TRIM29, TRIM31, TRIM62, TRIM65, TRIO, TRIP10, TRIP6, TRMT61A, TRPC6, TRPM5, TRPM8, TRPS1, TSBP1, TSHZ3, TSKU, TSNARE1, TSPAN11, TSPAN33, TSPAN5, TSPEAR, TSPYL2, TTBK1, TTC22, TTC7A, TTC7B, TTF1, TTR, TUBB, TUBB6, TUBGCP2, TUBGCP6, TVP23A, TWF2, TXK, TXNDC11, TYRO3, UBAC1, UBAP2, UBAP2L, UBASH3B, UBE2B, UBE2E2, UBE2Q1, UBE2Z, UBR3, UBR5, UBTD1, UBXN1, UCN, UFM1, UGGT2, UHRF2, ULBP1, ULK1, ULK3, UNC119B, UNC13A, UNC13D, UNC5A, UNC5D, UNC79, UNK, UPK1A, UQCC4, URAD, USH1G, USHBP1, USP10, USP29, USP36, USP43, USP46, USP48, USP49, USP7, UTP23, UXS1, VAC14, VANGL1, VANGL2, VARS1, VAT1L, VAX1, VEGFC, VENTX, VEZF1, VILL, VIM, VIPR2, VMA21, VPS18, VPS37B, VPS37C, VSIG10L, VSIG2, VSIG8, VSTM2A, VSTM2L, VWA5B1, VWA5B2, VWA7, VWF, WDFY3, WDR27, WDR59, WDR82, WDR86, WDR97, WFDC2, WNK1, WNK2, WNK4, WNT2B, WNT3, WNT5B, WNT6, WNT7A, WNT7B, WNT9B, WRAP73, WWC2, WWOX, WWTR1, XIRP1, XK, XKR4, XKR6, XKR8, XPNPEP2, XXYLT1, XYLT1, XYLT2, YDJC, YPEL2, YPEL4, ZAR1, ZBED4, ZBTB12, ZBTB17, ZBTB38, ZBTB42, ZBTB47, ZBTB7A, ZBTB7C, ZBTB8B, ZBTB9, ZC3H3, ZC3H4, ZCCHC2, ZCCHC3, ZCWPW1, ZDHHC1, ZDHHC23, ZFHX3, ZFP37, ZFPM1, ZFTA, ZFYVE28, ZGLP1, ZGRF1, ZIC1, ZIC5, ZMIZ1, ZMYND10, ZNF185, ZNF212, ZNF232, ZNF264, ZNF34, ZNF35, ZNF354A, ZNF366, ZNF395, ZNF423, ZNF432, ZNF444, ZNF48, ZNF485, ZNF491, ZNF503, ZNF513, ZNF528, ZNF532, ZNF536, ZNF554, ZNF558, ZNF575, ZNF578, ZNF598, ZNF608, ZNF665, ZNF668, ZNF672, ZNF696, ZNF710, ZNF75D, ZNF76, ZNF766, ZNF777, ZNF783, ZNF786, ZNF787, ZNF792, ZNF827, ZNF831, ZNHIT2, ZSCAN1, ZSWIM5, ZYG11A, ZYG11B
Column: 41467_2025_65845_MOESM3_ESM.xlsx-SD10-Unnamed_17

Genes (66): ABHD10, ABHD16B, ABTB3, ACSL5, ADIG, AHRR, ALDH3B1, AMPD2, ARHGEF10, B3GALT4, C8orf58, CCR6, CHRNA5, CLDN15, CLEC3B, COL18A1, COL6A1, CROCC, CTF1, DMPK, EPS8L2, FAM131A, FUT2, GABBR1, GATA4, HOXB3, LGALS3BP, LGR6, LMF1, LRFN1, MAD1L1, MYO1C, NR1H3, PAG1, PDLIM4, PGAP3, PLEKHH3, PNKD, PPT2, PRMT6, RALGDS, RNF39, ROBO3, RPS6KA2, SBK1, SCN9A, SETD1B, SH2B2, SLC9B2, SMO, SP140, STX1B, SYNGR1, TAP2, TFAP2E, TJP2, TLE2, TMEM190, TMEM220, TMEM63B, TSBP1, TSPAN4, UNC13D, VAT1L, VWA7, WNT6
Column: 41467_2025_65845_MOESM3_ESM.xlsx-SD11-Unnamed_3

Genes (119): A3GALT2, ABHD10, ABTB3, ACP2, AHRR, AMPD2, ARHGEF10, BDH2, BIN3, BTG2, C2CD2L, C4A, C4B, C8orf58, CCR6, CD151, CEP43, CHRNA5, CLDN15, CLEC3B, COL18A1, COL6A1, CYP21A2, DEGS2, DMPK, DNLZ, EPS8L2, EXOSC7, FAM131A, FBXO2, FBXO44, FDFT1, FIS1, GBGT1, GSDMB, HLA-DOB, HLA-DQA2, HLA-DRB5, HOXB2, HOXB3, HOXB4, HOXC4, HPD, LGALS3BP, LGR6, LMF1, LRFN1, MAD1L1, MT1F, MYH3, MYO1C, NDUFS8, NPIPB7, NTN5, NUDT7, ORAI2, ORMDL3, PAG1, PCDHGA1, PCDHGA10, PCDHGA11, PCDHGA12, PCDHGA2, PCDHGA3, PCDHGA4, PCDHGA5, PCDHGA6, PCDHGA7, PCDHGA8, PCDHGA9, PCDHGB1, PCDHGB2, PCDHGB3, PCDHGB4, PCDHGB5, PCDHGB6, PCDHGB7, PCDHGC3, PCDHGC4, PCDHGC5, PGAP3, PLEKHH3, POLR1H, POLR2L, PPP1R1B, PRMT6, RNASET2, ROBO3, RPL28, RPS18, RPS6KA2, SCN9A, SGF29, SNAPC4, SP140, SP140L, STX1B, STX4, SULT1A2, SYNGR1, TAP2, TCIRG1, TJP2, TLCD2, TLE2, TMEM220, TMEM63B, TRIM65, TSPAN33, TSPAN4, UNC13D, WNT6, WWC2, ZDHHC3, ZDHHC6, ZFP57, ZNF23, ZNF503, ZNF593
Column: 41467_2025_65845_MOESM3_ESM.xlsx-SD11-Unnamed_4

Genes (29): ABHD10, ACACB, ACOT7, ACSL5, AKR1A1, ALDH3B1, ATG12, COL6A1, DMGDH, DMPK, FAM110B, GGCT, IGF1, LOXL3, LRRK1, MRPS11, MTHFD2L, NDUFA5, NDUFS4, PNKD, PPM1M, PRMT6, RAB11FIP5, SLC25A45, SMAD3, SP140, SPHKAP, TRIM31, VASN
Column: 41467_2025_65845_MOESM3_ESM.xlsx-SD16-Supplementary_Data_16_Genes_involved_in_mitochondrial_activities_genes_annotated_to_the_set_of_CpGs_associated_with_MHC_and_MSS

Genes (30): ABR, AHRR, BMP2, CD72, CHRNA5, DTNB, ECI1, FAM131A, MAPK13, NRARP, PATZ1, PGAP3, PHAF1, PLAGL1, PTGDR2, RALGDS, RBM20, SBK1, SBNO2, SETBP1, SETD1B, SH2B2, SLC24A3, SLC25A45, SLC37A1, SLC43A1, SLCO3A1, SYNGR1, TSPAN4, TTC22
Column: 41467_2025_65845_MOESM3_ESM.xlsx-SD19-Unnamed_3; 41467_2025_65845_MOESM3_ESM.xlsx-SD19-Unnamed_13

Genes (231): ABHD10, ABHD16B, ABR, ABTB3, ACSL5, ADGRV1, AGAP2, AHRR, AKR1A1, ALDH3B1, ALK, ANKS1B, APOBEC1, ARHGEF10, ARHGEF17, B3GALT4, B4GALNT1, BANF2, BANP, BEST4, BMP2, BMP4, BMPR1A, BRSK2, BTBD18, BTBD2, C1QL4, C8orf58, CACNA1C, CACNA2D2, CAMTA1, CCDC13, CCDC88C, CCNI2, CD7, CDC42, CDKN1C, CERS2, CHN2, CHRNA5, CHST3, CLDN15, CLEC3B, CMIP, COL11A2, COL18A1, COL23A1, COL6A1, CROCC, CSGALNACT1, CSPG4, CTF1, CYREN, DLG4, DMPK, DRD2, DSCAML1, DTNB, DTNBP1, DUSP6, ECI1, ELOVL2, EMP2, EPHA8, EPS8L2, ERC2, EXT1, EZR, FAM131A, FAM53B, FBXL8, FERMT3, FGF17, FGFR3, FN3KRP, FSCN1, FUT2, GABBR1, GALNT10, GALR3, GATA3, GATA4, GDF11, GGCT, GGT5, GMDS, GPR37, GRIN2D, GRM2, GRM4, HAS3, HMGA2, HNF1B, HOXB3, HOXC9, IGF1, IGLON5, IL1R2, IL1RAP, INPP5F, KCNQ1, KCNS1, KCP, KCTD12, KIF13A, KIT, KLF13, KLHL29, LARGE2, LCP2, LDB3, LFNG, LGALS3BP, LGR6, LMAN1L, LMBR1L, LMF1, LRCH1, LRFN1, LRP12, LRRK1, LRRN1, LSP1, LTBP1, LTBR, MAD1L1, MAML3, MAP1A, MAPK13, MCF2L, MCMBP, MMP11, MPIG6B, MRPS11, MUC4, MUCL3, MYO1C, NAB2, NAV1, NFE2, NFIX, NKD2, NR1H3, NRARP, NRG2, NRL, P2RX3, PAG1, PATZ1, PDLIM4, PGAP3, PHAF1, PLAGL1, PLEKHH3, PLXNA1, PNKD, PPCS, PPM1M, PPP1R13B, PPT2, PRDM16, PRMT6, PTAFR, RAB11FIP5, RAB20, RAD51B, RADIL, RAI1, RALGDS, RARA, RASGEF1A, RBM20, RBPMS, RFLNA, RGL2, RNF39, RPS6KA1, RPS6KA2, SAMD14, SBK1, SCN9A, SETBP1, SETD1B, SH2B2, SH3PXD2B, SLC23A3, SLC24A3, SLC37A1, SLC9B2, SMAD3, SMO, SNED1, SNX9, SP140, SPHKAP, ST6GAL1, STRA6, STX1B, SYNE1, SYNGR1, TAFA3, TAP2, TBX2, TBX4, TCEA3, TFAP2E, TJP2, TLE2, TMEM190, TMEM63B, TNS2, TRIL, TRIM31, TSBP1, TSPAN4, TTC22, ULK3, UNC13D, UNC5D, VARS1, VAT1L, VWA7, VWF, WNT2B, XXYLT1, ZFYVE28, ZMYND15, ZNF366, ZNF423, ZNF787, ZYG11A
Column: 41467_2025_65845_MOESM3_ESM.xlsx-SD20-Unnamed_8

Paper: PMC12689632 (part 2 of 3)
